Source: Rummagene, which extracts columns of genes from supplementary tables. Genes are given as human symbols even where the study used another organism, and not in the table's order.

Genes (5): CTC1, IL12RB1, LIG4, LPIN2, TYK2
Column: 41598_2021_88449_MOESM1_ESM.docx-0-Supplement_Table_S1_PID-associated_germline_sequence_variants_identified_in_Korean_ALL_patients_2
Caption: of exon 6-exon 9 which contained the CASc domain, as shown in Supplemental Fig. **S1**  Supplementary Information

Genes (75): ABL2, AKT2, ANK1, ASXL1, ATG2B, ATM, BCL11B, BRCA2, BRCC3, CBL, CDKN1B, CHD4, CNOT3, CREBBP, CUX1, DGKH, DNMT3A, EBF1, ERCC4, ETV6, EZH2, FAT1, FBXW7, FLT3, GATA3, GNB1, HUWE1, IDH2, IKZF1, IKZF3, IL3RA, IL7R, JAK1, KMT2A, KMT2C, KMT2D, KRAS, LAPTM5, LRP1B, MSH4, NBEAL2, NF1, NOTCH1, NRAS, PAX5, PBX1, PFKM, PHF6, PIK3R1, PTEN, PTK2B, PTPN11, RAD21, RUNX1, SBDS, SETBP1, SETD2, SF3A1, SH2B3, SLC37A4, SMC1A, SRP72, STAT5B, TET3, TOX, TP53, TPI1, UNC13B, UNC13D, USH2A, USP9X, VWF, WT1, XBP1, ZFHX4
Column: 41598_2021_88449_MOESM1_ESM.docx-1-Supplement_Table_S2_Somatic_sequence_variants_identified_in_Korean_ALL_patients_2
Caption: of exon 6-exon 9 which contained the CASc domain, as shown in Supplemental Fig. **S1**  Supplementary Information

Paper: PMC8076247
